Gene lists read by software from the paper's tables and supplementary files (Rummagene). Names were converted to human gene symbols, whatever the organism studied; row order is not kept.

Genes (50): ABCB5, AK5, ALAS2, AQP10, ATP6V0D2, CLEC1B, CMTM2, COL12A1, COL16A1, CTNND2, CXCR2, DIRAS2, DNASE2B, EGFL6, EN1, ESYT3, FFAR2, FGFR2, FNDC1, FRMPD4, GATA1, GLDC, GPR158, GYPB, HBA2, HBD, HBG1, HBM, HBQ1, HEMGN, LHX2, LPAR3, MMP13, MMP25, MPIG6B, NFE2, NYAP2, PDZK1IP1, PF4, PF4V1, PPBP, PSIP1, S100A12, S100P, SEC14L3, SMIM24, STMN2, STXBP5L, THBS4, TUBB1
Column: annrheumdis-2017-211396.nxml--Symbol
Caption: proplatelet basic protein ((chemokine C-X-C) motif ligand 7) and delta amino levulinate synthase 2 (**table 2**)  Summary of the top differentially expressed entities between the OA BML and non-OA control groups using whole transcriptomic analysisSTMN2ABCB5THBS4MMP13C21orf37EGFL6COL16A1GPR158AK5ATP6V0D2ALU2DIRAS2LOC101929504DNASE2BSTXBP5LLHX2PSIP1NYAP2CTNND2FNDC1EN1MIR31HGXLOC_006820FRMPD4LOC101929450FGFR2LPAR3COL12A1LOC613266GLDCESYT3ALU1C6orf25AQP10FFAR2TRBV28HBA2XLOC_014512CLEC1BPF4V1MMP25LOC102724484SMIM24TUBB1HSJ1167H4TTTY16LINC00570CMTM2CXCR2HBDGYPBSEC14L3FLJ46249GATA1PDZK1IP1NFE2XLOC_013489PF4XLOC_000346ALAS2S100PHBQ1PPBPHBMHEMGNS100A12HBG1

Genes (161): AARS1, ABCB5, ABCG1, ABLIM3, AFAP1L1, AK5, ALAS2, AQP10, ARRDC4, ATP6AP2, ATP6V0D2, C11orf87, CALCR, CALHM3, CD276, CLEC1B, CLEC4A, CMTM2, CNPPD1, COL12A1, COL16A1, CTHRC1, CTNND2, CUBN, CXCR2, DACH1, DCSTAMP, DGKI, DIRAS2, DNASE2B, DPP4, DRC11, DSP, EGFL6, EN1, ESPNL, ESYT3, FAM107A, FAP, FBXO31, FERMT1, FFAR2, FGFR2, FKBP7, FLT4, FNDC1, FRAS1, FRMD6, FRMPD4, GALNT5, GATA1, GFRA1, GJA1, GLDC, GLT8D2, GNPTAB, GPR158, GPR68, GRAP, GYPB, HBA2, HBD, HBG1, HBM, HBQ1, HEMGN, HEY1, HMSD, HSPB1, IGDCC4, IGSF3, IL21R, INHBB, IRX1, KCNQ3, KIAA1549L, KPNA7, LAMP3, LCTL, LHX2, LPAR3, LRRC8E, LYVE1, MAGED4B, MFNG, MGAT1, MMP11, MMP13, MMP25, MMP9, MPIG6B, MYO1B, NFE2, NKD2, NR1H2, NSG1, NYAP2, ODAD2, PDZK1IP1, PEA15, PECAM1, PF4, PF4V1, PLEKHA5, PLEKHG4B, PPBP, PPEF1, PPIC, PPP5C, PRKD2, PRMT5, PRMT8, PRSS12, PRSS8, PSIP1, PTPRD, PXN, RAPGEF1, RBFOX2, RCSD1, RUNX2, S100A12, S100P, SAMD1, SATB2, SCD5, SEC14L3, SGMS2, SHC3, SLC16A13, SLC9B2, SLPI, SMIM24, SP6, SPNS2, SRD5A1, SRPX, ST8SIA1, STMN2, STXBP5L, SYNPO, TDRD3, THBS2, THBS4, TM4SF1, TM4SF19, TNFRSF1B, TNIP1, TOX3, TP53I3, TP53TG3C, TPBG, TPMT, TRIM67, TSPAN14, TUBB1, UST, VAV2, VSIR, WASF2, WDR74
Column: annrheumdis-2017-211396supp003.docx-0-Symbol

Paper: PMC5629942
